Paper: PMC7788344
Source: Rummagene, which extracts columns of genes from supplementary tables. Genes are given as human symbols even where the study used another organism, and not in the table's order.

Column: apem-2040090-045.nxml--Gene
Caption: peers. Thus, many other factors are certainly involved in the pathogenesis of T2D [23] (**Table 1**)  Genetic variants correlated with glycemic traits and/or type 2 diabetes in children and adolescents [23]ADCY5CDKAL1CRY2G6PC2GCKGLIS3HHEXHNF1AIGF2BP2MTNR1BPROX1SLC2A2SLC30A8TCF7L2
Genes (14): CRY2, GLIS3, HNF1A, IGF2BP2, SLC30A8, ADCY5, MTNR1B, G6PC2, TCF7L2, GCK, PROX1, HHEX, SLC2A2, CDKAL1
